Gene lists read by software from the paper's tables and supplementary files (Rummagene). Names were converted to human gene symbols, whatever the organism studied; row order is not kept.

Genes (29): AKT1, ATF2, ATM, BCL2, CREB1, DUSP1, EGFR, ELK1, FGFR3, FOS, FOXO3, FRS2, GAB1, GADD45A, GRB2, JUN, MAP3K4, MAPK8, MAX, MDM2, MYC, PDK1, PPP2CA, PRRT2, PTEN, SIK1, TP53, XYLT2, ZHX2
Column: Table_3.XLSX-Original_update_rules-Update_rules_for_the_original_MAPK_network_of_53_nodes
Caption: Click here for additional data file

Genes (21): AKT1, ATF2, BCL2, CREB1, DUSP1, ELK1, FOS, FOXO3, GADD45A, JUN, MAP3K4, MAPK8, MAX, MDM2, MYC, PPP2CA, PTEN, SIK1, TP53, XYLT2, ZHX2
Column: Table_3.XLSX-Update_rules_for_MAPK33-Update_rules_for_MAPK33_obtained_by_inserting_DNA_damage_EGFR_Stimulus_FGFR3_Stimulus_TGFBR_Stimulus_EGFR_0_0_0_0_1_into_the_original_update_rules; Table_3.XLSX-Cancer_attractor-Unnamed_1
Caption: Click here for additional data file

Genes (21): AKT1, ATF2, BCL2, CREB1, DUSP1, ELK1, FOS, FOXO3, GADD45A, JUN, MAP3K4, MAPK8, MAX, MDM2, MYC, PPP2CA, PTEN, SIK1, TCEAL1, XYLT2, ZHX2
Column: Table_3.XLSX-Cancer_attractor-Unnamed_84
Caption: Click here for additional data file

Paper: PMC7736109
